Paper: PMC11271635
Gene lists read by software from the paper's tables and supplementary files (Rummagene). Names were converted to human gene symbols, whatever the organism studied; row order is not kept.

Column: 41467_2024_50438_MOESM5_ESM.xlsx-DEG_human_Tumor_vs_Healthy_EGC-DEG_human_Tumor_vs_Healthy_EGC
Genes (575): ELF3 OCIAD2 RPS20 MT1F RPS4X LPCAT4 THBS1 ABCA8 KRT8 PLPP4 P3H4 HUWE1 ZEB2 AGPAT2 VEGFA PPP1R14B PHGR1 UBA52 TSPAN3 FSCN1 SH3BGRL3 CAPN2 MSLN CLIC1 CHCHD5 TMSB10 CDA EPS8L1 SLC2A1 FERMT1 ERRFI1 SFN GLS COX8A RPL13 ARL4C MIDN PRR13 RPL9 EIF3H SOX9 S100A14 PRNP ITGA5 CTSB COL6A3 CRYAB MMP14 CLEC2B CTSE UGCG IGFBP7 SPARCL1 RPS29 ACTN1 ACTA2 LRRFIP1 MYOF SPINK1 TAGLN MUC5B TUBA1C MATN2 DAZAP2 SPINT1 NMB NCAM1 KRT23 PFDN5 SPON2 TMEM176B CD24 SNCA CADM2 RAPGEFL1 HMGA1 NT5E KLK6 JUP MBOAT7 RPS15A DARS1 RPS5 CYSTM1 RPL23A CSTB B2M SKP1 EPHB3 UQCRFS1 CDH17 RPL22 EIF4EBP1 RNF128 THBS2 GJA1 ENO2 HSPA2 RPS14 ENO1 PRR15L FAT1 CNN2 OAS3 RPL32 ANO1 RHBDF2 TRIB2 SRSF5 TRIM54 RPL13A LSR MISP S100A13 PEBP1 PTTG1IP CREB3L1 DSG2 RPS2 BSG RPS27A MARCKSL1 SLC38A5 AHNAK2 TMEM214 SNRPB SERPINE1 ABRACL RPL23 KLF5 CTSC BACE2 SLC39A4 VASP PPP1CA RPL35 MELTF ABHD12B PHLDA1 RPL27A GPRC5A RPL12 MIEN1 LLGL2 ZBTB20 FBXW5 ITGB5 RPL11 TPPP3 ALKBH7 EFNA1 PCSK7 PRAC1 SLC9A3 KRT18 FABP5 RPL6 GSN FHL2 TUBA1A RPL18 RUNX1 AGRN MRPL23 CXCL1 PPP1CB LYPLA2 YWHAZ RPL18A IVNS1ABP PLP2 SLC25A5 IL32 ETS2 REX1BD PCOLCE LUM NRN1 RPL38 EPCAM MYH9 SERF2 AOC1 PMP22 RPS3A JUN HSPD1 NBL1 EPS8L2 RPL26 PSME2 BIK RPS24 CLDN3 NOP10 RPS27 CTTN COX17 RPL31 RPS9 ADGRG1 EPHA2 NRXN1 GLIPR1 GPM6B MRPL52 UQCR11 NIBAN2 LIF GPRC5C RAB13 PHLDA2 CD9 ID2 LY6E PIK3R1 DEGS2 MGST1 GPR155 UQCRH SLC12A2 XKR4 GAPDH RPL37A CD82 ISG20 TCIM HSD3B7 MAPKAPK2 DEFB1 SSR3 MMP2 RPS8 PDK4 LGI4 PKP3 MARCKS NQO1 GYPC TNNT1 SMIM22 RPL19 RPS21 MYOT PRIMA1 GNG5 BBLN IFITM1 IFT25 DNM2 FDFT1 P4HB RPS3 RPS15 HSPA1B SLPI TRIM28 PPIC RCC2 EVI2A SLC20A1 RPS26 PERP PKM UBE2M FHL3 JPT1 TMEM71 RPS7 TSLIG1 MUC1 NOL3 IFI27 ATP5MC2 UXT INHBA CTHRC1 KDELR1 GJB2 TNC RPL8 ACSL5 ARPC1B RPL41 IFI44L UBALD2 LAD1 FKBP10 PPA1 MAZ ARF3 C1S SELENOH LRRC8A FHL1 KLK8 PFDN2 RARRES2 CTSD S100B TSPAN1 PSMB8 SSNA1 EFNB1 KCNN4 ARHGEF2 PRSS8 CEACAM5 TRIM29 SGK1 PYCARD SEZ6L2 TWF1 STK24 SEMA3B GPI PLOD2 SAMHD1 RHOB MGST2 SULF1 RPL39 BAMBI RPL4 LDHA NPM3 PCSK2 RAMP1 LEMD1 SLC16A3 MYC LMO7 PHYHIPL RNF7 SURF4 FIBP EEF1B2 SCN7A TSPAN8 KRT80 PDZK1IP1 FXYD1 KRT16 CDH1 ZNF703 CD44 LCN2 SELENOP SERINC2 RHEB TPT1 RPS12 TM4SF4 IGFBP3 SLC25A6 ESRRA HSPB1 CLU CAPG AP1S2 RPL37 UBE2H EPB41L2 ISG15 WFDC2 LOX TFF3 RASSF7 PTPRF TMC5 SDC4 CLDN4 MAL RPS16 PLPP2 LIPH PHB2 COMMD6 MPZ S100A11 MICOS10 DEPP1 RPL36A ABCC3 RPL29 TPM3 MCUB TXNIP SPINT2 BMP4 TREM1 AP1M2 CADM1 TMEM176A SYNGR2 POSTN COX7A2L LYZ EIF4B RPL35A ANK3 TMPRSS4 AGTRAP CNN3 GCNT3 KLK7 RSL1D1 KRT19 ACTN4 KLK11 PPDPF CPE HSPA1A RPL7A DGKH JCHAIN CDH19 PFN1 S100A2 TACSTD2 C12orf75 ASPHD1 S100P FN1 AGR2 PDXK GFUS HIGD2A COL3A1 SORBS2 RPS19 TTYH1 FXYD5 EEF2 MRPS21 TXNDC17 PLXNB2 STEAP2 C19orf53 SEC61G CSNK1G2 PTP4A2 VIL1 ERO1A ID1 CMTM5 HES1 COL17A1 COL9A3 GPX2 KLK10 DDAH1 RPLP2 MMP1 S100A16 CAV1 AEBP1 RPL34 TMPRSS2 MMP7 TPBG BCAT1 TYMP ATP5F1E NPM1 ITGA3 ATP1A1 IFT172 PPP4C C1R TIMP1 FAU C19orf33 RPS18 CRABP2 TFF1 CLDN7 TAF1D TPM4 ARHGAP15 PGK1 TMEM54 PLP1 RPL28 EHBP1L1 ITM2B RPLP0 SPARC IFI6 MRPS12 TNFRSF12A RACK1 CA9 TGFBI CLPTM1L BCAP31 FAM174C HSPH1 KRTCAP3 RPL27 HLA-B NDRG2 EFNB2 ART3 MAL2 CD151 C5orf46 TJP3 SLC1A5 TMEM208 EPN1 TMEM141 PTGES PDLIM7 H3-3B STAT1 CAMK2N1 RPLP1 ADAM12 SNRPF ALDH1A1 BGN CALM2 SPHK1 BST2 ENC1 SDC1 LSM7 RPS11 MT-ATP6 EHF VAMP8 FSTL1 RPS28 CXCL8 SHC1 RNPEPL1 TRADD TM4SF1 ZNF593 CLTC GBE1 NICOL1 PLAUR RPS13 MTHFD2 RUNX2 CD74 PSORS1C1 LAMB3 SQSTM1 MUC13 RALGPS2 PDLIM5 ADAM10 APRT AK4 NOTCH3 EIF4G1 RRBP1 SHMT2 TSTD1 MIF OST4 MYH14 NMU UNC93B1 CEACAM6 CAB39L PPP6R1 PSCA CLIC3 RPS6KA3 RPL36 ST14
